Gene lists read by software from the paper's tables and supplementary files (Rummagene). Names were converted to human gene symbols, whatever the organism studied; row order is not kept.

Genes (6): GAA GBA1 GNAS GYPA MGAM MMD
Column: toxins-12-00624.nxml--Unnamed_0
Caption: LMWS (16.4%) have been investigated with respect to potential effects on VC (Figure 1, **Table 4**)  Repository of studies investigating LMWS towards their effect on VC, as well as their effects on VC related processes in VSMCADMAGGAAGSAMGMMASDMATMAOUAGPAGBA

Paper: PMC7599869
